Paper: PMC5130049
Source: Rummagene, which extracts columns of genes from supplementary tables. Genes are given as human symbols even where the study used another organism, and not in the table's order.

Column: oncotarget-07-40846.nxml--CDK_Family
Caption: regard to their sequencing and main functional roles [26]. Classical cell cycle CDKs, including CDK**1**  Members of CDK family and their functions in cancersCDK1CDK2CDK3CDK4CDK5CDK6CDK7CDK8CDK9CDK10CDK11CDK12CDK13CDK14CDK15CDK16CDK17CDK18CDK19CDK20
Genes (19): CDK1 CDK10 CDK12 CDK13 CDK14 CDK15 CDK16 CDK17 CDK18 CDK19 CDK2 CDK20 CDK3 CDK4 CDK5 CDK6 CDK7 CDK8 CDK9
